Gene lists read by software from the paper's tables and supplementary files (Rummagene). Names were converted to human gene symbols, whatever the organism studied; row order is not kept.

Genes (5): CCL2, CD14, GAPDH, IL6, TLR4
Column: kfv127.nxml--Target_Gene

Paper: PMC7107302
